Paper: PMC11063905 (part 10 of 15)
Gene lists read by software from the paper's tables and supplementary files (Rummagene). Names were converted to human gene symbols, whatever the organism studied; row order is not kept.

Column: mmc2.xlsx-Table_S40-LumA
Genes (1185): PPP4C, AP4S1, RRM2, COG1, CYP1A2, PRM2, SLC12A3, CCR7, PRKACA, KLK3, GRM4, FOXP2, LRP2, CTSK, NR1H4, PLAUR, AMHR2, PBX2, RAD21, DLX5, CBLC, PIK3CA, MYBPC3, EEF1G, SERPINF2, IFITM1, FADS2, GCM1, FCER2, LDLR, SMAD5, MYCN, TBX20, CTNND2, TFF1, GLDC, TGM3, KREMEN2, GSK3B, GRB2, HES1, LHX2, F2RL2, HOXD13, MYF6, CCT5, OPRK1, MMRN1, CCL19, E2F1, SYT1, SYN1, MAPK10, SMAD2, QRFPR, TCF7, NAGLU, RNASE8, FOSL1, DMP1, EDN1, IL33R, CCR2, LAD1, CSK, SMYD5, F2R, IFI6, TPM1, CAMK2A, PIGR, PLEKHA5, CSNK1G2, EPHA10, CSN1S1, NFYB, AURKB, AKR1B10, ZFHX3, KCNQ2, NPW, NEK6, CLU, CA9, LUM, P4HB, OPRD1, MED13L, NFKB1, IGSF21, CYP4F8, UBE2E1, SIN3A, MBL2, PTGS2, TNNC2, HSD17B8, UGT1A7, CKM, ATP6V0A4, MCM10, CASK, KIF23, EEF1D, LIPG, EGF, GIPC1, OCLN, PLA2G1B, KIF14, MELK, GNAI2, NACAD, SYT4, HBP1, FST, PRKAG3, RGS20, MYB, ACTL6B, SUMO2, LBX1, PGC, RAB3B, PSMD4, PTPRR, TEK, PNOC, TAT, ENTPD8, PLCE1, CRCT1, USP25, AGT, HAPLN1, SSBP4, PRSS1, ETNK1, GNAQ, CALML5, ITGAM, ELF5, RAB25, TRH, TFAP2A, PKP3, COL1A2, MEP1A, PFN1, CSNK1A1, PKD1, CCND1, COL4A1, MYL2, WNT3A, CGA, SMAD7, CNTN2, MAGEA6, YWHAG, HOXB9, GDF9, GNAS, GNGT1, ALOX15B, APCS, NIF3L1, DDR1, MAP4K2, MYL7, NCF4, BMP4, PAX2, PPBP, SMAD3, CSNK2B, ZEB2, SPTBN4, FGG, CENPE, G6PC1, TNF, CD44, NHERF1, ALOX12, TYK2, LALBA, MYOD1, ACTA1, TFAP2B, TAS2R13, PRTN3, PRMT8, EEF1A2, CDCA8, ACKR3, IFNG, VHL, COL10A1, RBP4, MYBPC1, ETS1, CTSE, SIX1, ROS1, GATA4, MAGEA11, MTA1, NEK2, STAT3, EEF1A1, AGR2, SCYL1, ACTN1, FGR, FMN1, ELF3, UGT2B10, KRT31, COL18A1, ANAPC7, UBQLN4, NR5A2, MMP9, MAPK8, PRC1, FRK, CXCL9, GLB1, KLRG1, PHLDB2, COL2A1, SOX8, POU3F2, MSX1, ATF3, PKLR, CCL16, RXRG, POM121, SLN, LEF1, PIK3R2, CPE, PSMC5, RACGAP1, TLE1, UGT2B17, CCR8, COL9A1, TMOD1, PSMA8, EPPK1, AR, GNG2, SYNCRIP, RGS4, POMC, KCNH6, MUC1, CCL20, IRF9, KRT4, PYY, HSPA5, BIRC5, ID3, WT1, MAPK9, IL12B, BTK, SPTAN1, GZMB, PAX5, ANXA5, MAX, KCNJ6, PLN, SST, NKX2-5, HJURP, CIAO1, MAG, EPHA8, TCF12, CALM2, PCSK2, RGS7, MIF, GATA5, OLIG3, SPINT2, HIBADH, MAPK1, CRP, PRDM1, MMP2, CD177, GPD1, MYBPC2, BCAN, TNNC1, BMPR1B, APBA2, DBNL, NHLH1, CNNM3, CXCR1, EXPH5, CASP3, TUBB3, CXCL13, TTN, MYD88, TACR3, TDP1, CYP19A1, PCSK1, FGA, GNA12, NOS1AP, NDC80, SPIB, ACACA, PSMB1, SCT, GLRA3, LTBP1, NR3C1, COL9A2, GSTA3, SERPINA11, ISG15, GOT1, ITGA2B, AP1M2, SP1, KCNH1, SYT9, CYP7A1, KRT6A, OSBPL3, TEX11, GRIN1, EGFR, GTF2F1, MMP10, VPS13A, OPRM1, PPP1CC, KCNA5, ACACB, GRK5, SOX9, LRPAP1, SPRY1, INHBB, PRL, MLX, ACTB, CTNNBL1, PRAME, HOXA11, SPTA1, APOA1, BMP2, CTNNB1, EDN2, SERPINC1, SIM1, APOE, RIPK3, TCL1A, COL11A1, VCAN, WNT7A, KCNJ3, PLA2G3, IGF1, SMAD1, SOCS3, PRKCG, CEBPB, HSD3B1, RALYL, GRP, LACRT, BCL2L1, E2F2, DDAH2, OTX1, P2RY13, MYL4, PRKAR1A, ARPC2, ITGAV, PRR15L, TNFSF11, BOC, RUNX2, CAMP, UNC13A, CXCL10, SYT5, LIN52, ALB, ADRB3, ACVR2B, LTF, FOS, MAPK8IP2, MCM6, CYP2A6, HDAC2, NOC2L, HTR1D, F13A1, NEK7, PSMD11, EXO1, RAC1, NOS1, CCNA2, CACNG4, WNT2, SETDB1, NR2C2, CGN, BUB1, COL5A2, HOXC13, ILK, ITGB4, INS-IGF2, IAPP, COL12A1, SOX10, SLC27A2, PTEN, BMP7, CHEK2, KRT14, SMN2, RIBC2, DDC, CCR5, HMGA2, CALML6, MDFI, LCK, KCNF1, PARD6B, TJP1, NEU4, PTK6, NID1, CD22, FEV, ST6GALNAC2, ALDH3B2, NCAPG, CCDC85B, CPB2, ITIH2, KCNIP2, HGS, ELK3, PLCB3, MYOZ1, SPRY2, EZH2, KRT18, MAP3K11, HOXC11, UGT2B7, CDC20, NTS, TNFAIP1, S1PR1, IL4I1, DPYSL5, CCR4, IQGAP1, FABP4, CEACAM5, TRAF3, SLC26A9, SHH, UBQLN1, EPHX2, KIF4A, IRF7, TMSB4X, MYL3, SPARC, NEB, CALM3, GATA2, RECK, HOXB13, PTK2, CXCL11, DES, CTCFL, FN1, EMX1, WNT7B, HSD3B2, ADRA1D, CPLX2, DRD2, LRRC7, NCOA2, NUF2, SLC6A4, CD40LG, COL4A6, ERBB4, NUDT3, VIL1, SERPINA6, TNNI1, CR2, SLC26A2, RPS6KA2, F12, TP53, ABAT, YWHAQ, SNCA, TGFB2, NCOA4, APOC3, IRF4, CEP70, MDK, SUZ12, RPS6KA5, SELL, CNGA3, TIMP1, DLG4, UGT2B4, SNW1, GNG3, GABARAP, PFKM, PPARA, LIPF, NFKBIA, PQBP1, TMPRSS2, KISS1, PAK4, PTTG1, PDK3, CAV1, UBC, DSG3, GDNF, CRKL, KHDRBS2, ADCY1, ANLN, CDK4, FGF4, RAMP1, ARHGDIG, TTK, PSMF1, CCL5, CALM1, TNNT3, DCD, ADAM9, POU1F1, ATN1, COL4A4, CCR1, PLAU, SRF, PCM1, PLCG1, ADAM19, COL5A1, KIF1A, TAC1, THBS2, GATA1, CAMK2D, NKD2, HTT, GTF2B, SERPIND1, SPI1, MC5R, KLK2, MAD2L1, CORO1A, KCNC1, MAGEA1, RASA1, MIS12, PSKH1, CSN2, CHRM4, GRIN2C, CCL21, TRIM63, CXCL5, CHEK1, F2, RIMS2, UGT2B15, CACNA1S, ALDH4A1, PI4KA, ANK1, PDCD11, PNMA1, CTSD, ANKRD2, LPA, MYOC, MYL11, PLAT, CDK5R2, HCLS1, GRB7, FIBCD1, MAL2, MAFK, CAPN2, TK1, GET4, MAGEA4, RHPN1, SULT1E1, ADRB2, CYP2A7, PNMT, KCNQ5, CTNND1, MYC, BCL2A1, HNMT, MEF2C, HOXB5, MAGEA3, ACTN3, EPHA3, CYP2B6, CYP2A13, HSPA6, SIX2, CALCA, KRT19, DLG1, LDB3, NEFL, MYL1, TCAP, RIGI, FOXD3, PLCB1, RPL7L1, PSMD2, TLX1, TSHB, MYOM2, EFNA1, GNG4, SNTG1, HDAC1, TSG101, IDO1, SPP1, NR5A1, JUN, ARTN, CEL, FOXA3, JAK2, CDKN2A, PRKG1, LYZ, CACNA1B, APLP1, GALNT10, CTBP2, CARM1, LBP, CTSG, CRK, AKT3, NXPH1, PTPRN, FOXA1, MATN1, RHOXF2, KIF20A, FGL1, FOXL2, ABL1, PLA2G2E, CSNK1D, CITED4, PAK1, MYO7A, S100P, TCF4, SIX3, NCAM1, LHX9, PCNA, PRKCI, PPP2R1B, FOXJ1, RORB, GNG13, FBP2, PNPLA3, MYOT, GNB5, CDCA2, CREB1, EEF2K, RAB5C, BGN, FGFR3, CYP3A7, HTR1A, SERPINA5, INSM1, CASP8, THBS1, GC, SOCS1, NPHS1, TPH1, IGF2BP1, ADAM12, OSM, EYA1, PRKACG, TMPRSS13, PIM2, HTR3A, ADCY2, SRXN1, NUP133, KNG1, HTR1B, PTPRC, SOX2, KHDRBS1, MYLK2, ID2, MCHR1, UHRF1, AMBP, FAM107A, SERPINE1, MYH7, RET, LRRC15, C8B, SERPINB3, DTL, TBP, MYOG, SPINK1, PAX7, COL17A1, CDH2, CXCL8, FGF8, IL20, ADIPOQ, CYP3A43, MYO18B, ITPKA, DLX2, PRKCD, LDHD, IRS1, HMGCL, OLIG1, CCR3, FGF19, ERBB2, PLCG2, HMGCS2, ADH7, MAPK14, AHSG, FES, JUND, ATXN2, NPFFR2, EDN3, CHGB, EWSR1, LCMT1, COMP, ACVR1C, CHGA, KRT1, CEP55, KERA, CCKBR, SFN, SDC1, FAM43A, PLIN1, LRP1, UBA52, KCNH2, CHRNA4, LARP1, CDK5, MYH2, LDLRAP1, TNK2, STAT1, FBN2, LHCGR, PRNP, FHL2, SNRPD1, PITX1, GTF2A1L, EDNRA, TGFBI, CBL, TNR, NR0B1, ARF6, PSMA6, AGXT, CSRP3, DUSP11, GHRH, CYP2J2, PHKG2, LIPE, CCND3, KRT15, S100A7, MEF2A, MB, DLGAP5, AMOT, GNB1, FGF5, TLN1, KRT6B, JUP, APLNR, MYT1, VTN, CAMK2B, GALNT5, APC2, PTN, GRAMD1A, DSP, HSD17B2, CDC6, SIRT6, HNF4A, CDH10, CASP14, ECT2, TRAF6, CCK, AREG, ADH5, AKAP9, CD80, CLDN7, APP, LIPC, CYP3A5, NEK10, FPR2, G2E3, PREX1, SERPINB2, CDC27, ETV5, ADH6, XRCC5, CDC45, DAB2, CDON, CHP2, KRT20, TNN, STAT6, CHD3, COL8A2, SSTR5, AKT1S1, DLAT, NUSAP1, MMP13, PPARG, RFX5, GHSR, CYP24A1, TPX2, EPO, ZG16B, NMUR1, EXT2, AKT1, EPB41L3, COMT, GPRASP1, CYP1A1, DSC3, CARHSP1, LYN, PLXNB1, BLK, TUBA3C, AGTR2, SDS, YWHAE, IL2RA, TBR1, S100A12, USP2, S100A2, WNK4, CRIP2, TYRP1, LIG1, CTTN, SGK1, PBK, SF3B4, C6, PAGE4, TNNI2, TPH2, PKNOX1, KRT17, CDH5, SERPINA4, HP, APOA5, ID1, MS4A1, CYP2C19, UNC119, GNAI3, NKX2-2, DYRK2, CLDN6, PIK3R3, CALML3, NMU, ELN, GRIN2D, RPS6KB1, MYO10, GNRH1, LRSAM1, SMC3, PLA2G2A, NTSR1, TTR, FGFR2, EIF2AK1, GPR18, FGFR4, RAF1, LMO1, CYP4A11, CNGA2, EZH1, POU5F1, CAPN1, KPNA2, LEP, IL1A, SERPINB5, CDH1, KIFC1, GLYAT, ARAF, CCL7, GATA3, NPY1R, CDT1, FYN, MYLK3, CXCR5, ADCY8, FGF23, NCAN, MUC19, NOG, POU4F1, FGB, STK16, CSNK2A1, NPY, CAMKK1, HMMR, PRKCZ, USP6NL, PDGFRA, UCHL5, CCL17, ERBB3, TMPRSS6, UBE2C, SNAP25, RELA, PLG, TJP2, KRT8, EPB41, F2RL1, ASCL1, COL4A3, FOXA2, STK4, NKX2-1, CDKL3, PDE4DIP, RDH11, FBLN1, CDK1, PRKD2, SYNJ2BP, CDK5R1, GNA15, ANKS1A, ACAN, F5, GAD1, NRAP, MMP3, GCG, PTPRH, PMCH, CTCF, MMP7, VAV3, CDC42, CYP2C9, HRH3, CA2, GABRG2, MYBL2, HOXB8, CDC23, ITGA2, UBE2I, VIM, IRAK1, CCL11, NDST4, USP13, BRCA1, CDC25C, PTGER3, IVL, IL6, TG, GRPR, TGFBR1, KCNA4, MKI67, ROCK2, CREBBP, CNTNAP2, LCN2, SYK, NME2, REST, DAB1, MYH1, CTNNA2, E2F8, ELAVL4, RBPMS, S100A9, NCK1, RAC3, RXFP4, S100A8, PRKCE, SELE, PTHLH, APOB, YWHAZ, MAGEA12, AP1M1, DNM2, MAP2K6, COL1A1, CFLAR, CSNK1G1, PRKAB1, KISS1R, CLDN1, ACTN2, NTSR2, KRT81, SREBF1, TH, PAEP, ITGB6, KRT5, ROBO2, DKK1, PTPN1, CDH15, ATP2A1, STX1A, LNX1, CHRM1, KCNC2, MAPK8IP1, SMAD4, LTB4R, MED1, DVL3, ANKRD1, GNAT3, FCHO2, CD79A, PRMT7, SCNN1G, PIP5K1A, OLR1, LPL, CDCA5, GJB1, SCGB1A1, CAMK2G, EP300, GRB14, DDX5, SPDEF, INS, ORM1, GADD45G, IGF1R, CLDN3, UGT2B28, GLP1R, CCL18, ARHGAP32, MAPK3, HLA-A, NR1I2, KAT6B, LTA, SERPINA1, COL3A1, PAH, TOP2A, TGM2, CXCR3, RB1, DCN, FLT3, PDPK1, PRKCA, PLCB4, E2F4, PPP2R2C, MYPN, HDAC8, IMMT, CLSPN, TNNT1, SYNC, NFATC1

Column: mmc2.xlsx-Table_S40-LumB
Genes (616): PLA2G3, FADS2, FCER2, ABCC3, PAX5, PPP2R2C, SUZ12, CSNK1G1, NRAP, POU3F2, SERPINB3, SYT1, GNB1, S100A8, SERPINA1, KLK2, CALML6, PSMC3, PLCB3, MELK, STAT6, UCHL5, ANKRD2, TLX1, SNTG1, WTAP, UGT2B28, STAR, IL1A, PPARA, PNMT, GNB2, CCK, NKX2-5, MUC1, IAPP, COL4A1, FOXA1, PTN, CBL, GHSR, PLA2G2A, LRP2, HLA-A, SOX2, ETV6, TNFSF11, DLX1, TNR, FOXJ1, CDK1, MAP2K6, CALCA, NPY1R, FBN3, MMP3, BLK, UGT2B4, LDLR, VIL1, CEP55, IVL, ACAN, COL1A1, CYP1A2, TH, PIAS1, CENPK, DVL3, HTT, AKT1, CXCL9, SYT4, NHLH1, PRSS1, TCAP, KRT4, KCNA5, MAP3K8, PFDN5, TRH, JUN, PCSK1, CPLX2, INS-IGF2, POU5F1, SPP1, LACRT, EPHA8, CTNNB1, CR2, CDC25C, SYT5, GATA3, GRP, PMCH, TUBB3, TNF, RELA, CXCL11, BIRC5, TLE1, SSX3, IL2RA, CTBP2, MGST2, GLB1, EGFR, MARK3, GDNF, TGFBR1, CDC6, MAPK10, PAH, PRKCE, CCR7, CAMK2D, NFKBIA, FYN, FIBCD1, CASP14, EIF3I, MDK, MCRS1, FOXL2, CDK5, UBE2C, GRB7, MMP9, TFF1, DMP1, CYP26A1, RAMP1, CXCL8, CDC45, CAPN2, FGG, MYOD1, CDC42, SERPINA5, CCR3, CHEK2, APOH, PSMD4, SSX2IP, HMGCS2, COL4A4, CLDN1, UGT2B17, S100P, MYL1, AGR2, ALB, AREG, MAPK3, TRAF6, ANKS1A, ANXA5, LIN52, CALM1, EEF1G, SST, MAX, MYBPC3, ZYX, AMBP, TNNI1, LRP1, STAT1, CGA, PLCG2, FOS, SP1, S100A2, CLDN7, IGSF21, VIM, BRCA1, GC, PRMT5, ADH6, GNAI2, MYBL2, ORM1, PPP2CA, CASK, MYL11, HDAC2, TTR, OPRD1, IGF2BP1, RAC1, LTA, TSG101, CD44, PAX2, RAF1, MMP10, KCNH6, KRT31, LALBA, BGN, FGFR4, GRIN2C, NPHS1, DDC, CASP8, CCL11, GATA4, OLIG1, ACTA1, CYP2J2, CHRM4, PDPK1, KCNJ6, ROR2, MMP13, DYRK2, KISS1R, TNK2, TGM2, MAGEA3, SRF, TRAF3, INSM1, BUB1, IGF1R, GRPR, ARRB2, CAMK2B, FLT3, FRK, PLG, G6PC1, NEK10, ACTL6B, DDAH2, S100A7, APOC3, ACTB, HES6, DPYSL5, CHGB, NCAPG, S100A9, RPS6KA2, MYPN, COL18A1, AANAT, PRAME, TJP1, CXCR3, GGT7, PAEP, HOXB13, BLVRA, NR3C1, GNAI3, APOA1, MAGEA11, MB, RB1, MAG, CSNK2A1, ACTN2, FGFR3, ERBB2, RAD21, PTK2, BMPR1B, PITX1, HAPLN1, SYNCRIP, HRH3, BOC, TXNDC11, CHGA, RBPMS, GNAT3, RET, CAMK2G, CDK7, MGST1, IRF9, TTN, CCNA2, KCNF1, SERPINB2, TUBA3C, CDK4, NMU, ITGAM, MYBPC2, GNA15, CXCL13, CIAO1, LPA, FBP2, NTS, GRK5, MCHR1, SERPINB4, LOXL4, MYH7, MAPK1, LBP, GPC1, ADCY2, ALOX15, GSTZ1, GRB2, EMX1, MYOG, MMP2, FST, KRT18, NTSR2, SMAD2, VCAN, TOP2A, TRPA1, OCLN, CLDN3, PTPRN, TSHB, KCNQ2, LIG1, TNNT1, SETDB1, IRF7, SIN3A, GDF9, E2F1, AP1M2, SHH, GTF2F1, TMPRSS6, SCT, SPARC, KAT5, KISS1, CGN, CYP2A7, PLA2G2D, CCL7, CEACAM5, CYP2B6, COL8A2, ATXN2, FOXA2, DKK1, SPI1, SCGB1A1, ITGAV, KLHL13, OPRM1, PAK1, ENTPD8, BCAN, EPO, RXRG, TFAP2B, CDK5R1, PPP2R1B, SIM1, MYT1, SREBF1, NPW, GRM4, MYOZ1, CNOT6, PIK3R3, PAK6, KRT6A, PSMC5, GPX2, CCR1, TK1, EYA1, KIF23, SERPINE1, PAX7, POM121, HDAC1, GLDC, RHOXF2, CCL18, RPS6KB1, FPR2, CCKBR, ADH7, MYD88, FGL1, TACR3, DCN, COL11A1, NTSR1, ELF3, TFAP2A, CARM1, CNTN2, ATF6, SPATA2, TYRP1, VHL, PCSK2, ACTN1, ILF3, NEK6, TP53, ACACA, PTPN6, STX1A, GNG4, ILK, PHYH, UGT2B10, SERPINC1, CCND1, ASCL1, TPX2, ISG15, SIX1, KNG1, WT1, MAGEA1, FGF23, PAK4, CDK5R2, CXCL10, VTN, PLAU, DLX5, CDT1, MKI67, FGF5, KRT8, PIK3CA, MAPK8, CHP2, ARTN, CAMK2A, NR5A1, TMPRSS2, APP, F2, TLN1, FZR1, SMAD1, NPSR1, GNG13, KHDRBS1, PRKG1, EGF, FGB, EP300, SLC27A2, SMAD4, CEL, KRT15, CCNB2, GSTA3, JUND, TCF4, MYO6, PBK, FBLN1, SCG3, ITPKA, STAT3, NCOR1, PDCD11, MYC, PPP4C, HNF4A, ARAF, MMP7, BMP2, NDC80, SNAP25, CYP2A6, LCN2, MC4R, DLG1, MAGEA12, YWHAZ, CBLC, CAMP, POMC, KRT19, CCR5, TUBA3E, LCAT, CSN2, GNGT1, DBNL, HSPA5, CTCF, FN1, AURKB, APC, F10, SKA3, SDC1, IL20, YWHAQ, TIMP1, EXO1, CKM, CDC37, MAGEA4, CA9, HDAC5, EPB41L3, PRKACA, SERPINA4, ALDH3B2, MAGEA6, CDH2, GHRH, FOXD3, TAS1R3, LHX2, MYL2, EEF1A2, CDH1, CALM2, CTNNA2, PRL, CHD3, TGFBI, NUF2, EZH2, PIK3R2, CLSPN, GAD1, MYLK2, CSNK1D, CSRP3, COL10A1, CALML5, PTGER3, CAPN1, ANKRD1, CCL20, CDC27, RRM2, COL2A1, GATA2, CHEK1, ERBB3, MYO18B, OGDHL, KIF4A, HOXC11, DDR1, C8B, NBPF1, TTK, LDLRAP1, GATA5, PRDM1, AR, PGC, TRIB2, MEF2A, CCDC85B, SIX3, EEF1D, TAS2R13, COL4A3, CTSE, PIK3C3, UBC, SLC6A4, NEB, FGA, ITGA2B, CUBN, CREBBP, NEK2, CDK2, E2F4, COMP, CCL19, FES, IKBKG, REST, DLGAP5, PIP5K1A, GNG3, CDC20, ACVR2B, VAMP4, PRKCI, CNTNAP2, PQBP1, UBQLN1, LPL, COL9A1, CLDN6, HSD17B6, UNC13A, SPDEF, HAMP, CD79A, COL4A6, IFI6, UGT2B15, CXCR5, NCAN, COL1A2, DLG4, EWSR1, CDH15, KIF20A

Column: mmc2.xlsx-Table_S41-Basal
Genes (637): ALOX12, ITIH2, GNG2, ANXA6, TRIM24, ODC1, IGFBP2, FHL2, AREG, MED30, WNT1, ATP2B2, MIS12, TGFB3, AKR1B10, LBP, SMARCC2, ADRA1D, SHH, MYPN, NTS, GSTM3, CALCR, CAV1, TACR1, CCR5, F7, SERPINE1, BMP7, ADM, FZD1, FBP2, STK4, SULT2B1, UCP1, CACNA1D, OXTR, AQP4, NR5A1, MED20, PDK4, ARHGAP20, TTR, FGF10, TLR4, CCND1, DAB1, BMP4, NOG, DAXX, GSTM4, HMGN3, HTR2C, SHC2, DOK5, PFKM, GNAO1, WIF1, HDAC7, L1CAM, PAX5, NCOA3, S100B, SIX1, GRIN2B, GSTP1, VTN, GNA15, MAOB, GHRH, TCAP, MYOZ3, PDE11A, DGAT2, GSTA1, PLG, PLCB3, ARC, COL4A6, NPY1R, CSN2, GIPC1, FGF23, PLAT, ALDH1B1, ITGB6, SLC2A4, STAT5A, SERPINA5, MMP2, ZG16B, RAB27A, EMX1, CAPN3, DLG2, ESRRG, P2RY2, RPS6KA6, NRXN1, FOS, EP300, PLA2G4E, HSPA5, SNUPN, SDR16C5, HDAC2, FN1, PPP1R9B, DAPK2, ACTB, MS4A7, GRIK1, RAD21, NID1, AGTR1, ITGA7, UGT2B28, MCHR1, CYP3A43, KHDRBS2, MED13L, COL17A1, SPEG, UBR5, MAPK10, CARHSP1, NGF, MGST1, S100A1, GFRA1, NEK6, PLCG1, MS4A1, FGFR4, DKK1, FGF1, MYF6, CSNK2A1, TMEM140, CA4, DES, ADORA1, TFAP2B, RORB, PPBP, DSP, AGT, VHL, C7, LALBA, PI3, CALML3, TPM2, LEP, JUN, ERBB2, DRD4, GSTT2B, GRIA4, LPL, TSLP, IGF2, CNTNAP2, ALDH1A1, TCF4, RCOR3, EXPH5, CA12, AP2M1, SPRY2, SLC27A5, HP, MUC6, DLX1, NPY5R, SERPINC1, MDM2, SORBS1, HBEGF, TDG, SCN3A, DRD2, PIK3C2G, CP, NPY2R, ATAD2, AGR2, GRPR, UGT2B10, UBE2L3, PMCH, CANX, MYOCD, ETV5, EDNRA, LRP1, DCX, FLNA, ADCY5, CDK4, HSPA8, HBB, RYR1, ADCY2, MYOZ1, TPM1, WWP1, REPS2, TGFB2, CYP3A4, SUMO1, FGFBP1, CEBPA, CIRBP, CUBN, BCL6, ZHX1, PPP1R1B, CITED1, LEPR, GRB2, MSX2, AMBP, FGA, ALOX15B, CCL28, BMP2, HSD3B1, RDH11, MASP1, GPAM, KRT6A, SPTBN4, PPP1R15A, MED24, BDKRB2, PTPN6, CRYAA, SSTR5, PAX2, HOXD4, DNAJC14, MYL2, UGT2B15, SMAD3, CEP70, ADRA1B, PRKCA, CFTR, SP1, MYLK, SPAST, SPARC, CHRM4, UBE2I, UGT1A8, UGT2B4, KCNIP2, HPD, NCAM1, ITGA2B, CYP1A1, SERPINA1, APOC3, NR4A1, CTNNB1, EPHA7, SGCG, SSBP4, SSTR1, ARNT, PTGS2, KDM4A, PTHLH, MAPK1, PFKFB1, GPRASP2, PNPLA3, REST, MMP7, IGSF1, IGF1, GJB1, MME, HAP1, CDK5, TF, SRF, ACVR1, TFF1, GSTK1, ACTA1, CHRM2, SREBF1, GCG, ITGAM, SPTAN1, POM121, PFDN1, PLIN1, PIAS2, BEX1, PENK, NOS1, FGFR2, ABI2, TRH, DMWD, UCN, ALDH1A3, PICK1, POMC, BANF2, NRG1, IRS1, CYP2C9, TIMM13, ADH1B, KRT15, PIP5K1C, USP25, TBX4, TNF, RET, MIA, ADRA2A, TNNC1, PLA2G2A, RGS7, TUBB, MIER2, CD79A, ERBB4, UBQLN4, CREB1, PNMT, BDNF, NUP107, KRT14, STAT6, KLK2, CETP, NR2F1, SAA1, MED31, IL6, ZBTB34, MYL7, VIM, NME5, SERPING1, NR3C1, GSTM5, MLX, PLCZ1, NTRK3, INS-IGF2, SYTL5, STAT3, THBS1, GPRASP1, DCD, LRP2, PTK2B, PRL, TIMP1, CDC42, TAT, PNPLA2, ALDH1A2, MAPK14, GOT2, ADIPOQ, PIK3R1, NR0B1, POU3F3, TSG101, INHBB, FBP1, GSK3B, TRIM28, UBC, ALB, GNRH1, DCN, EDN3, PGR, MLXIPL, CSF3, NHERF1, PPARG, FABP4, MC4R, ADRA2C, TXNIP, CAV3, PON1, MAPK8IP2, GSTZ1, APP, NCOA2, PPARA, CPE, BMP5, AGXT, ADCYAP1R1, ACTN1, CYP2A6, CNTF, DRD1, MAPT, TLE1, CYP2E1, AGTR2, NPY, ROBO2, NR2C2, MEOX1, ACVR1C, IGFBP1, GPX2, ADCY1, KCNA4, KCNK3, MYOZ2, LRPAP1, IRS4, DNALI1, HMGCS2, GLP1R, SLC9A2, SMAD2, ADRB2, RPS6KA4, LDLR, INSR, FGG, LIPF, ADRB1, DBNL, FOXA1, CYP2C8, CSRP3, FLNC, ETS1, APOD, CEBPB, CHRM1, NPR2, HNF4A, DDC, TRIM29, SERPINA11, KRT5, SST, ADCY4, ALDOC, GAST, KRT18, LIPE, SLCO1A2, LTF, MYBPC1, CSN1S1, CYP1A2, TNNT3, GPX3, NRIP1, CGA, CD44, SOX10, CXCL13, PRKAA2, MYC, GSTA3, ABCC8, BLK, STUB1, ENO1, CDH10, CYP26A1, ACTN2, CNTN2, PRMT3, PRKCZ, AOC3, PCSK2, ADH7, ELN, GSTM2, NGFR, ELANE, SYNM, TFPI2, ZBTB16, CXCR2, GRK5, PTN, F13A1, GFAP, COL2A1, SCGB1A1, NPPC, STC2, LPAR3, FST, FGF7, ID2, MAOA, CSN3, UBE3A, PRKACA, AMPD1, LRP6, KNG1, ALDH3A1, GADD45GIP1, SOX30, KLK3, PTK2, THRB, TTN, DLG1, CYP2U1, HSD17B2, HTR2A, VIPR1, TOLLIP, HES1, KCND2, FGB, F2, KRTAP3-1, UGT2A3, PLSCR1, ITGB1BP1, SPDEF, ADCY8, YWHAQ, CYP4A11, CDK12, FOXA3, KCNJ3, GDF15, HSP90AA1, CLIC6, CD36, STAR, MMRN1, VIPR2, EGR1, CAMK2B, EPB41L1, DST, RBP4, APOA1, SGK1, PROKR1, UGT1A6, CAPN6, NR0B2, CTSE, DLG4, PRMT5, SPAG7, CHD3, DACH1, WNT10B, RB1, CALM1, RARA, CREBBP, RXRG, MYOC, UGT2B7, NCOR2, CFD, NEK10, REN, RAB3A, GHSR, FHL1, JUND, TAC1, PIGR, IL6ST, NTRK2, EGFR, LPA, GRIK3, BNIPL, DSG3, C4BPA, GATA3, HMGCL, RPS6KA2, IGFBP3, PLAU, ANKRD1, ANKRA2, CBL, CTCF, ANK1, NKX2-5, AR, EGF, APOB, GPD1, HEMK1, CNOT6, GLYAT, EDN1, MUC1, DSG1, ARRB1, PIK3CA, FOSB, CALML5, PROK1, FGR, APOE, CXCL14, DLX2, FOXA2, CLU, EPHX1, PTPRZ1, CCL21, NAP1L5, FTL, PEX5, HIRIP3, FYN, SFRP1, LHCGR, HDAC6, GATA2

Column: mmc2.xlsx-Table_S41-Her2
Genes (370): CEBPB, OXTR, ALDH2, PTHLH, RBM23, SFRP1, PTGDS, ALDH3A1, NCAM1, PGR, CSN3, WNT4, SLC2A4, SPIB, SDC1, RBP4, FST, PLP1, IRAK1, MC4R, NTRK3, ADRB2, MIS12, NPY5R, AGT, LTF, APOB, ITGB4, CPE, CXCL5, S100A1, ACSL6, YWHAQ, SLC27A5, TNF, ADH6, KRT6A, CDK4, LIPG, KHDRBS2, ADRB1, APP, WNT6, NGFR, FGF7, CETP, USP2, INHBB, DKK1, PENK, UGT2B4, PAX5, SCNN1G, MLX, ACVR1C, LUC7L2, POMC, CTNNB1, VLDLR, EDN3, EREG, HAP1, ARRB2, RHPN1, C7, ITGA6, MMRN1, CCR7, ALDH1A3, PKP1, LRP6, LPL, PDK4, DMWD, COL17A1, PTPRZ1, PTX3, TNNT3, ADRA2A, KRT14, CD36, ACTB, BMP2, CANX, TSG101, AGXT, CCR5, HIF3A, PTEN, ERBB4, C1QB, ADIPOQ, HDAC2, GLP2R, KRT5, ADH1B, CCL19, KCNIP2, TIMP1, ACTN1, GPRASP2, CYP2C8, ALDOC, RXRG, PLA2G3, SELP, EDN1, KRT17, FABP4, AGTR1, UGT2B7, RPS6KA2, MBP, PPP1R1B, ITGA7, CSNK2A1, CALCR, MYL7, RYR1, GSTA1, EP300, SMAD3, KCNA5, EGFR, MAOA, KRT1, GFRA1, GSTM5, PPARG, CLU, DSC3, IGF1, GRB2, GLYAT, PLCB1, MAG, FCER2, BLK, PTN, PPBP, LRP2, ARIH2, COL2A1, MET, IRS1, MAOB, KCNQ2, AOX1, APBA2, MYL1, CARHSP1, EPHA7, ARRB1, PTPRN, SPARC, VIM, PEX5, CYP2A6, CXCL2, FYN, DEFB1, SERPINC1, KCNJ3, GGT7, CTNND1, MAD2L1BP, LEP, NEK10, BDNF, FN1, CNTN2, LRP1B, NEK6, CUBN, TP53, PROKR1, NCOA2, HES1, KPNB1, STAT3, EGF, NPY2R, CD79A, THBS1, CTCF, TOLLIP, SOSTDC1, RCOR3, SPEG, SRF, PNPLA3, BMPR1B, TAT, GPAM, PTGER3, RGS6, EEF1A1, TAC3, TTR, PTGFR, COL4A2, CYP2C19, GRP, NMUR1, TF, CAV1, PRL, ARNT, IGF1R, MYBPC1, GLP1R, CAPN1, CXCR2, AQP4, NOS1, ZBTB16, TRH, PRKACA, SAA1, VCAN, SERPINA5, CCDC85B, MPPED1, NPY1R, KRT15, KLK3, KCNK3, PIK3C2G, KRT6B, AMT, FHL2, FGF1, INS-IGF2, STAT6, SERPING1, KCNA4, LIPE, ARC, VAC14, ALB, WIF1, ZBTB33, GSTP1, RBM17, L1CAM, HEMK1, MLXIPL, CALM3, KLK2, ADORA1, IGSF1, CHD3, FZD6, PI3, GSTT2B, SELPLG, WNT3A, DLGAP1, KCND2, DLG1, CREBBP, FGF10, ADCY1, TTN, DSG3, IL6, SREBF1, CCL21, PRKAA2, DSP, GSTM3, CFTR, CCL28, FGF2, LHCGR, ALDH1L1, GRPR, HP, FOXA1, MYLK, CEL, DES, STC2, IGFBP1, DLG4, MAPK3, FGR, EIF3E, DGAT2, LRPAP1, CCR6, CYP3A4, IGF2, GCG, FHL1, ATP6V0A4, CAMK2D, GHRH, NIF3L1, CSN2, KRT8, NTRK2, GPD1, GIPC1, CCK, TNNT1, DSG1, FOS, S100B, TK1, MYOC, CYP4A11, DST, COL9A1, MYL2, CRK, ADCY5, CBLC, NR3C1, MMP7, ADCY2, GSTM2, PIGR, FOXA3, GRB14, WNT10B, NR0B1, PIK3R2, UBE2I, CSN1S1, DRD2, MEOX1, SMARCD1, CD44, NCAN, NTS, CCL18, MDK, HBB, MAX, FGFR2, PLA2G2A, ALOX15B, COL1A2, GFAP, GPRASP1, ATP6V1B1, ABI2, TNNI2, PLIN1, PTGS2, SSTR1, ALOX12, PDE3B, CTSG, CYP3A43, HNF4A, FPR1, IGFBP3, GSTM4, CITED1, TERF2IP, ADCY8, MCHR1, DDC, ACTN2, NPY, HMGCS2, LAMC3, PLCG1

Column: mmc2.xlsx-Table_S41-LumA
Genes (1076): CFD, BBOX1, TF, DGAT2, RPS6KA6, KLK2, ANGPTL4, HTR1F, DSP, FOXA2, SFRP1, CYP2A13, ANXA7, UCHL1, PRKACB, ACVR1C, ABCC2, CYP2A6, LPL, OPRK1, GJA1, RHOXF2, CYP19A1, GRID2, KIF1A, SERPIND1, CASK, ADIPOQ, HSPB2, BMP4, WNT10B, SHH, THBD, ADRA2C, PAX8, ADAM2, STAT3, CNN1, FASTK, EGFR, ATF4, GATA5, HTR2C, NKX3-1, ALK, GNRH1, PTEN, TCAP, MEP1A, HK2, PPP3CA, CYP2E1, ACSBG1, RIMS2, CNTFR, BLK, CAMK2G, PTGS2, GHSR, CDH10, PTH1R, GHRL, ITGB4, AKT1, CCR9, OLFM3, INHBB, S100A9, CPLX2, NOG, FLNC, NGF, GNAT3, SLC27A5, PNMT, GUSB, MDM2, ESRRA, CSNK1G2, LUC7L2, IGFBP3, VTN, CAMP, TH, POU3F3, PIK3R3, RORB, PPM1B, EIF4A3, CHD3, TRIM72, HGF, CARM1, PLCB4, ALOX15B, GRIN2A, NR5A1, EYA1, CR2, ADH4, SERPINA1, ORM1, CA9, COMT, FGF7, CXCL13, CD40, SLC27A6, FGL1, ITGAM, PIK3CA, ACTN2, XK, CNTN2, SOX10, CXCL14, ACHE, CAMK2D, DLG1, STAR, PDCD11, PKP1, GABRG2, PRMT5, GNG2, TYK2, SERPINB4, AGT, SERPINB13, MC4R, CD9, NANOS1, ETV4, NR1H2, OLIG1, CXCR2, F5, NEK10, MYLK2, LBP, FPR1, MYOG, PDPK1, CREBBP, CAMKK2, TNNI1, ANXA6, EXOSC10, C3, LDLR, COL18A1, ERBB2, CEBPB, MYL2, DLGAP1, TAC3, PLA2G4E, SNW1, RBP4, ARC, CCDC85B, CCL20, PLAU, PROKR1, REN, CSN2, IL20, REST, LCK, GSTM2, NMUR1, MME, PPARA, CYP26A1, LIPG, CUBN, CRYAB, ADRA1D, PRKAA2, IRF4, CA6, MEGF10, TCF4, PKP2, GATA2, CTSD, EPB41L1, SOX2, NUAK1, MYLK3, CD38, TLE1, NPY2R, ARHGDIG, DDC, FBN3, SLCO1A2, CYP2C8, KCNJ3, CES3, SCGB1A1, TOLLIP, CASP14, ADORA1, ACTN3, GSTA1, OSM, CAPN3, DLX2, ESRRG, CANX, RPS6KB1, MYL1, HEMK1, C1S, RALYL, KRT6B, OGDHL, GIPC1, KRT17, PSMD11, KCNIP2, DST, DMWD, CP, PAX2, FASLG, NTS, C1QB, ADRA2A, PRDX6, BDNF, AREG, GGT7, TRIM55, MT-ND4, KRT14, KCNK3, EEF1A1, POMC, DLG2, FGFR4, PLA2G3, FSHR, CALCR, DCN, CD44, CCR6, SNUPN, HSPA4, TFAP2B, DSC3, VAC14, LCT, AVP, FGF23, PAEP, MAOA, RET, WNT11, NCOR2, KNG1, COL9A1, HCLS1, PINX1, MYL7, MYOZ2, PTPRN, TIMP1, ACE2, EREG, APOC3, NOTCH1, CRKL, ROCK1, OPRD1, TRIB3, MYL11, PON1, CYP1A1, CYP11A1, NR2E1, TRPV6, MAG, GFPT2, KIF5A, MYF6, KCNA5, GIT1, GCG, ATXN2, OTC, CYP3A7, GPI, CHP2, AURKB, PTHLH, CTBP2, OTX1, SPARC, HES1, RELA, CES1, WTAP, CSNK2B, EED, TGM3, ALDOB, FES, EGR1, SYT5, NOS1AP, ST6GALNAC1, COL4A2, HSPA5, PGM1, CAV1, CSNK2A1, CAPN1, NPY1R, CREB1, TFF1, HRK, PIGR, IGF2, UCN, TUBA4A, TGFBI, MT-CO2, TAC1, KRT8, HRNR, TAT, CALML5, ABCB11, SOX9, ALDH1B1, COL1A2, ANPEP, CXCR1, ACACB, TUBA1A, ACOT12, PZP, PLA2G2A, CKM, ZBTB33, HOMER1, PLA2G6, CPE, MCHR1, GAST, IDO1, PLAT, CCK, STK24, DRD4, LMO3, FTL, UGDH, ADRA1A, APCS, COL9A2, PRMT8, PLCB1, PRMT6, SCYL2, SLC40A1, CAMKK1, PAX3, WNT3A, MYH2, MYOC, MYPN, GAB1, DSC2, ERBB4, TPH1, APOE, HBA1, TRIM29, GSTP1, PENK, CCL5, AOC3, MDFI, ATP6V0A4, PLSCR1, UBQLN4, FGG, HSP90AA1, PPP1R9B, SLC10A1, LRP1B, SIK1, LRP1, CA2, UBC, CSF3, DKK1, FCER2, PTK2, TRH, YWHAZ, HOXC10, ETS1, IL22RA2, ROCK2, ALX4, RPS16, CHKA, OXTR, CTCF, TP53, AQP4, HPD, ASCL1, NR2C2, NFKB1, PIK3C3, MGST1, POU5F1, CTNNB1, PAX5, TMPRSS6, SMAD2, NPPA, DEFA6, ACTA1, PFKM, CCL13, CYP2C9, CCR7, ACVR1, FBP2, TRIM28, NMUR2, ARRB2, MS4A1, ADRA1B, GRIA4, HBB, PPP1CC, IGF1, SPIB, NCAM1, TK1, KRT18, CTCFL, EPB41, FHL1, NEB, PAH, NTRK3, CRYAA, DCX, ABI2, MYBPC3, UGT2B4, NCOA2, MAP2K5, SOX8, PRSS1, HAL, DES, GSTZ1, HNF1A, F10, CCKBR, PMCH, MMP7, ENO1, MCHR2, MAFK, F2, PIK3C2G, LPAR3, NR0B1, APOB, JAK2, PRAME, DSG3, APOH, SST, DLX1, LIPA, BMP2, TCF12, ALDH3A1, PTN, NEK2, PDE3B, EDN1, BMP5, SMN1, PRKAB1, GOSR1, CD79B, SSTR1, CDK4, MED31, CHRDL2, CYP7A1, PGC, KPNB1, SYT4, AFAP1, PLA2G4A, CYP17A1, BMPR1A, INSR, PDHB, TNNT1, CTLA4, CYP3A43, ALOX12B, SIX3, NEUROG3, RDH12, DSG1, GLP2R, NPY5R, KRT4, NFKBIA, GNAO1, GLYAT, NID1, APBA2, MYBPC1, CYP2C18, CLIC6, CDK5R2, MAGEA9, HNF4A, ARIH2, NR3C1, CSN1S1, SETDB1, ISG15, PLCG2, GATA4, CYP2A7, C7, UGT1A8, ACTL6B, UGT2B28, RAD21, HTR1B, HSD3B1, CYP11B2, AKT3, UGT2A3, GDF5, SIM1, GSS, KRT6A, MYL4, NTSR1, GALNT6, S100A8, GAS7, NEK6, GOT1, HSPA8, CYP1A2, SERPINC1, SULT1E1, CYP2C19, SAFB2, EN1, GPX1, STX1A, HTR2A, CCT4, CYP26B1, FIBCD1, PRL, KRT5, DRD1, TGFB2, PAK4, PTK2B, CAMK2A, FGR, FGF2, MAGEA11, TRAT1, GDA, TNK2, GRN, RXFP4, APC, ALB, AGXT, LIPE, CALM1, PKN1, CSN3, DNER, CCR3, LDB3, PRKCA, FASN, NKX2-5, FLNA, CYP3A5, GRB2, LEP, WIF1, ALOX15, GATA1, EGF, HSD11B1, PPARG, FZD6, IRAK1, S100B, GNA15, PROK2, GJB1, GRK5, CDC42, SREBF1, PLG, CD79A, MMP2, IFNG, SMARCB1, PTGFR, EFNB3, TKTL1, DEFB1, RIPK2, SORT1, CDK2, IRS4, ALDOC, MAP3K5, SNAP25, GNG4, GSTA3, PCSK2, JUN, BMPR2, EPHA7, ODC1, CSRP3, IMMT, ADH1B, MAGEB1, GSTM5, CD3D, IGFBP2, TACR1, CADPS2, CYP4A11, CAV3, ANXA1, PAPPA2, P2RY2, CCR5, HAPLN1, NCAN, STX4, AGTR1, MAK, ANXA2, CDK5, SDC1, LRP2, CLU, NPPC, GOT2, NHERF1, ADH7, USF2, SPI1, NR0B2, PCYT1B, MYOT, PTPN1, MYLK, LDHC, CXCR6, AP2A1, CXCL9, NPFFR2, MAPK1, SDR16C5, CCL18, ADCY8, GSK3B, EPB42, MPI, TNNT3, KCNH5, HGD, RYR1, FGFBP1, EP300, MYOZ1, SGCG, ALDH1A3, KCNH8, MAP4K2, CCR10, HAP1, NGFR, MAP3K8, CD36, AQP5, ARRB1, TNFSF11, GHRH, MPPED1, CALM2, KCNQ2, GABBR2, FGB, SERPINB3, MMP9, LHCGR, TGFBR1, PITX1, KCNS1, CTSB, IGFBP1, KLK3, ITGA7, TTR, FABP4, PTPRC, PFKFB3, UGT1A6, CNTF, PPP1R1B, AR, NR1H4, FYN, TNNI2, PROK1, CCND1, UHMK1, STAT6, MYH7, PRTN3, MAP3K7, RPS4Y1, RPS6KA2, MAPK8IP1, DLK1, SCNN1G, CD24, PDGFRA, HSD17B8, SYT1, SGK2, GLDC, POT1, PPP1R12A, C8B, IVL, GYS2, NR2F1, KCNJ6, PI3, UGT2B15, ACTN1, ACACA, UGT8, SOST, ADCY1, SRF, ENPP3, TNNC1, IAPP, CEL, HP, PRMT7, TMOD1, F13A1, POU3F2, EWSR1, STK16, GFRA1, PRKCZ, PDE4DIP, CD40LG, GNAS, ZAP70, ADRB1, NRAP, RPH3A, FOXA1, PLCG1, MLXIPL, SLPI, GSTK1, MUC4, FGA, UGT1A7, FHL2, PLCZ1, NPY, ELF5, EPHX1, TNNC2, CXCL11, UNC119, COL17A1, GPD1, FGFR2, SEC61B, PFKFB4, PRMT2, NEUROG2, HMGCS2, KCNH2, RPL3L, MLN, HSPB3, CXCL10, GNMT, RBPMS, ALDH1L1, CTSK, TNF, DBH, SP7, GPX3, GFAP, PLAUR, AKR1B10, SP1, MYL3, TSG101, NEK3, KRT15, ITPKA, THBS1, NOS1, CALM3, CCL21, CPS1, GOPC, SPINK1, S100A2, DTNA, MPO, MAGEB2, TNC, HSD17B2, WT1, VIM, INS-IGF2, LTF, CXCL2, TPM2, FOS, CRH, ICAM1, SERPINA4, SEMG1, NOL4, JUND, NTRK2, MIS12, TPM1, KCNC2, FN1, NR4A1, FABP1, NME2, PRKX, CTBP1, TACR2, CGA, SAA1, LRP6, USP2, CACNA1S, TNFRSF1A, LIPF, GRIK1, CHGB, FOSL1, HAMP, CALML3, USP25, TSSK6, ITGA6, UBE2I, MAD2L1BP, SUZ12, HIF3A, IL2RA, FGF10, ANKRD1, TRAF2, CSF2, PGR, ANKRD2, APP, FOXA3, CHRM1, SMAD3, GRIN2B, CXCL6, COL4A6, SLC2A4, GRPR, GLP1R, GSTM4, PTPRZ1, CCL14, BMP6, COL4A3, CRP, CNR1, ITIH2, CETP, CFTR, NRXN1, STAT1, NR5A2, GPX2, DRD2, AP2M1, ALOX12, PLA2G2D, UTS2R, CA4, SERPINB2, HGS, FBN1, CCL3, HSD3B7, PPP3R1, ITGA2B, GRB14, COL4A4, CCR1, ITGB3, SPEG, CYP3A4, WNT7B, ALDH1A1, EDNRA, MYC, SHMT2, IRS1, CHGA, SERPINE1, EDN3, TLN1, CTNND1, CTNND2, SUMO1, PRKAG3, GNAI2, TRIM63, TNNI3K, UGT2B10, ALDH3B2, S100P, GABRB3, GSTT2B, PMAIP1, FOSB, PNPLA3, GATM, TTN, PTGDS, RGS20, L1CAM, PCSK1, SERPING1, MT-ND3, AMT, ALDH1A2, HSD3B2, SOCS3, BCL2L1, C4BPA, DDX3Y, UGT2B17, P2RY12, PRKCQ, NPW, S100A1, PRKACA, ACTB, CDSN, LACRT, ANK1, APOA1, NTSR2, GSK3A, KCNA4, PTGDR2, CALCA, ADCY5, CMA1, PTPN6, NMU, STC2, RXRG, CSNK1D, LCN2, CHRM2, GDNF, ZBTB16, MAPK14, MAPK11, UGT2B7, YWHAQ, KRT1, QRFPR, ADH6, PRMT3, MYBPC2, LAMC3, CCR2, E2F6, MAP3K3, HIVEP3, WNT1, NIF3L1, SERPINA5, AOC2, IGSF1, AGTR2, GPER1, CCL19, PLIN1, VAV1, BMPR1B, CXCL8, CITED4, GPRASP2, SHC4, DPYSL5, IGLL5, WNT6, CCL28, GDF9, IGSF21, CYP2B6, NCOR1, NPHS1, DGKI, ADCY2, PLCB3, PPBP, CITED1, PDK3, ARNT, FZD9, GPRASP1, ITPKB, AMBP, MYOD1, AMPD1, LALBA, SPTAN1, CAMK2B, IL6, ADRB3, PEX5, MAOB, PLA2G7, TCF7L1, DLG4, CXCL5, LGALS3, COL2A1
